Paper: PMC10904592
Source: Rummagene, which extracts columns of genes from supplementary tables. Genes are given as human symbols even where the study used another organism, and not in the table's order.

Column: Table1.docx-11-Supplementary_Table_S4_Genetic_variants_used_as_exposure_for_Mendelian_randomization_analyses_4
Genes (21): ALPL, SHROOM3, CARS1, CYP24A1, HFE, NBPF3, CASR, PKD1L2, GCKR, CSTA, DCDC1, MUC1, IP6K3, ATP2B1, TRPM6, DGKD, FERRY3, TMPRSS6, BCO1, GATA3, TF

Column: Table1.docx-12-RER1
Genes (15): SLC23A1, AKT1, PPCDC, CYP24A1, CHPT1, AMDHD1, FADS1, GC, CA1, SLC23A3, SNRPF, SEC23A, CYP2R1, BCAS3, RGS14
